Paper: PMC9338925
Gene lists read by software from the paper's tables and supplementary files (Rummagene). Names were converted to human gene symbols, whatever the organism studied; row order is not kept.

Column: 41598_2022_Article_17443.nxml--Pleiotropic_and_or_hub_gene
Caption: skin ageing genes, hub genes, and skin colour genes are reported in Tables 3, **4**  Differentially expressed skin colour genes associated with chronological ageAGR3GSE85358BNC2DSTYKGSE102676EDNRBGSE44805MC1RSHC4TPCN2TYR
Genes (6): BNC2, MC1R, SHC4, SLC24A5, SPIRE2, TYR

Column: 41598_2022_Article_17443.nxml--Skin_ageing_gene
Genes (8): AGR3, BNC2, DSTYK, EDNRB, MC1R, SHC4, TPCN2, TYR
